Paper: PMC8287568
Gene lists read by software from the paper's tables and supplementary files (Rummagene). Names were converted to human gene symbols, whatever the organism studied; row order is not kept.

Column: DataSheet2.docx-2-REGION
Caption: Click here for additional data file
Genes (7): CD33 CELF1 CLU CTNNA2 EPHA1 INPP5D MS4A6A

Column: DataSheet2.docx-3-REGION
Caption: Click here for additional data file
Genes (5): PICALM PTK2B SLC24A4 SNCA ZCWPW1
